Gene lists read by software from the paper's tables and supplementary files (Rummagene). Names were converted to human gene symbols, whatever the organism studied; row order is not kept.

Genes (38): ADORA2A, ARG1, BTLA, CCL5, CD27, CD274, CD276, CD28, CD40, CD40LG, CD70, CD80, CIITA, CTLA4, CX3CL1, CXCL10, CXCL9, ENTPD1, FOXP3, GZMA, HAVCR2, HLA-A, HLA-B, HLA-C, HLA-DPA1, HLA-DPB1, HLA-DQA1, HLA-DQA2, HLA-DQB1, HLA-DQB2, HLA-DRA, HLA-DRB1, HLA-DRB3, HLA-DRB4, HLA-DRB5, HMGB1, ICAM1, VSIR
Column: 13073_2019_697_MOESM3_ESM.xlsx-immunoGenes_set3-Table_S3_Immune-regulatory_gene_set
Caption: Analysis (GSA) on the colorectal cancer TCGA dataset and our own cohort (Leiden cohort) [**3**]  Additional file 3: Table S3. Immune-regulatory gene set

Genes (39): ICOS, ICOSLG, IDO1, IFI6, IFNA1, IFNA2, IFNG, IL10, IL12A, IL13, IL1A, IL1B, IL2, IL2RA, IL4, ITGB2, KIR2DL1, KIR2DL2, KIR2DL3, LAG3, MICA, MICB, PDCD1, PDCD1LG2, PRF1, SELP, TGFB1, TIGIT, TLR4, TNF, TNFRSF14, TNFRSF18, TNFRSF4, TNFRSF9, TNFSF4, TNFSF9, VEGFA, VEGFB, VTCN1
Column: 13073_2019_697_MOESM3_ESM.xlsx-immunoGenes_set3-Unnamed_3
Caption: Analysis (GSA) on the colorectal cancer TCGA dataset and our own cohort (Leiden cohort) [**3**]  Additional file 3: Table S3. Immune-regulatory gene set

Genes (193): A1CF, ABLIM1, ACBD3, ACSL5, ACTR10, ADIPOR2, ADNP, ADPGK, AHCYL2, AKAP13, AKAP17A, AKAP8L, ALDH1A1, ANKRD37, ANKRD52, ANO1, AP5Z1, APC, ARC, ARFGAP2, ATAD3B, ATP13A3, ATXN2L, AXIN1, BICRA, BIN1, BIVM, BOD1L1, BRD3, BRWD3, C1orf74, C8G, CALCOCO2, CASP2, CATSPER1, CCDC120, CCNT1, CD46, CEP128, CLINT1, CLSTN3, COG3, COL1A2, COL27A1, COL5A1, CPSF4, CTNNA1, CTTNBP2, DAGLA, DAPK1, DDX39A, DIP2C, DNAAF5, DOCK9, ECHS1, EHMT2, ELMO2, ERBB2, ERCC2, ESRP2, ETS1, FAM111A, FAM76B, FCGBP, FGF12, FRMD1, G3BP1, GALNT3, GMIP, GNL3L, GOLGA4, GPC1, GPS1, GRIN2D, HDAC3, HK2, HNRNPC, HRH1, HSF4, HSPG2, IFFO2, IGSF3, IL17RA, IRS2, KAT14, KCNQ1, KDM3A, KRAS, KRI1, KRT1, LARS2, MAP7, ME3, MGA, MGST1, MKLN1, MLF2, MRPL17, MSL2, MT-CYB, MT-ND4, MYO7B, NAA15, NCOA6, NFIX, NFKBIZ, NOTCH1, NPHP1, NPY4R2, NR3C2, NUMB, NVL, PAM, PARVA, PDE3B, PDIK1L, PDP1, PGM2L1, PIAS1, PIH1D1, PIK3C2A, PLA2G12B, PLEKHG4, PLEKHG5, PLK3, PLOD1, POLR2E, POLR2K, POMZP3, PPP1R12C, PREP, PRKAG1, PROC, PRRC2B, PRRC2C, QRICH1, RAB11FIP1, RAD54L, RAE1, RC3H1, RNF216, RNF43, RPS6, RRS1, RUMY1, SHROOM3, SLC43A1, SMARCA4, SMARCA5, SMARCD2, SMIM24, SMURF1, SNRNP200, SPG11, SPTLC2, STAM2, STAU2, STK11IP, SYNE2, TADA1, TANC2, TCF19, THBS2, TMEM255B, TMEM39B, TMUB2, TNFAIP2, TP53, TPD52L2, TRAF7, TRPC4AP, TTC39A, UBE2S, UNC13D, UNC93B1, USP38, USPL1, UTP4, VAMP3, VPS35L, WDR91, WLS, WNK4, ZC3H18, ZC3HAV1, ZC4H2, ZFHX3, ZFP28, ZNF326, ZNF532, ZNF628, ZNF7, ZSWIM9
Column: 13073_2019_697_MOESM2_ESM.xlsx-All_peptides-Unnamed_3
Caption: overlapped for at least half of the sequence. Furthermore, affinity prediction of short peptides (8–1**2**)  Additional file 2: Table S2. Mutant peptide sequences that were investigated for T cell reactivity

Genes (138): A1CF, ABLIM1, ACBD3, ACSL5, ACTR10, ADIPOR2, ADNP, ADPGK, AHCYL2, AKAP13, AKAP17A, AKAP8L, ANKRD37, ANKRD52, ANO1, APC, ARC, ATAD3B, ATP13A3, ATXN2L, AXIN1, BIN1, BOD1L1, BRD3, BRWD3, C1orf74, C8G, CALCOCO2, CATSPER1, CCDC120, CCNT1, CD46, CEP128, CLINT1, CLSTN3, COG3, COL1A2, COL27A1, COL5A1, CPSF4, CTNNA1, DAGLA, DIP2C, DOCK9, ELMO2, ERBB2, ERCC2, FAM111A, FAM76B, FCGBP, FGF12, FRMD1, G3BP1, GMIP, GNL3L, GOLGA4, GPC1, GRIN2D, HDAC3, HK2, HRH1, HSPG2, IFFO2, IL17RA, IRS2, KAT14, KDM3A, KRAS, KRI1, KRT1, MAP7, ME3, MGA, MGST1, MKLN1, MT-CYB, MT-ND4, MYO7B, NAA15, NCOA6, NFIX, NFKBIZ, NPHP1, NR3C2, NUMB, NVL, PAM, PDE3B, PDP1, PGM2L1, PIH1D1, PLEKHG4, PLOD1, POLR2E, POLR2K, POMZP3, PPP1R12C, PREP, PROC, PRRC2C, RAB11FIP1, RAD54L, RAE1, RC3H1, RNF43, RPS6, RRS1, RUMY1, SLC43A1, SMARCD2, SNRNP200, SPTLC2, STAU2, STK11IP, SYNE2, TADA1, TANC2, TCF19, THBS2, TMEM255B, TMEM39B, TMUB2, TNFAIP2, TP53, TRPC4AP, TTC39A, UBE2S, UNC13D, UNC93B1, USP38, UTP4, VAMP3, WNK4, ZC3H18, ZC3HAV1, ZFHX3, ZNF326, ZNF7
Column: 13073_2019_697_MOESM2_ESM.xlsx-Sheet1-PARVA

Genes (202): A1CF, ABLIM1, ACBD3, ACSL5, ACTR10, ADAMTS12, ADIPOR2, ADNP, ADPGK, AHCYL2, AHI1, AKAP13, AKAP17A, AKAP8L, ALDH1A1, ANKRD37, ANKRD52, ANO1, AP5Z1, APC, ARC, ARFGAP2, ATAD3B, ATP13A3, ATXN2L, AXIN1, BICRA, BIN1, BIVM, BOD1L1, BRD3, BRWD3, BTN3A1, C1orf74, C8G, CALCOCO2, CASP2, CATSPER1, CCDC120, CCNT1, CD46, CEP128, CLINT1, CLSTN3, COG3, COL1A2, COL27A1, COL5A1, CPSF4, CRYBG1, CTNNA1, CTTNBP2, DAGLA, DAPK1, DDX39A, DIP2C, DLG1, DNAAF5, DOCK9, ECHS1, EHMT2, ELMO2, ERBB2, ERCC2, ESRP2, ETS1, FAM111A, FAM76B, FCGBP, FGF12, FRMD1, G3BP1, GALNT3, GMIP, GNL3L, GOLGA4, GPC1, GPS1, GRIN2D, HDAC3, HK2, HNRNPC, HRH1, HSF4, HSPG2, IFFO2, IGSF3, IL17RA, IRS2, KAT14, KCNQ1, KDM3A, KRAS, KRI1, KRT1, LARS2, MAP7, ME3, MGA, MGST1, MKLN1, MLF2, MRPL17, MSL2, MT-CYB, MT-ND4, MT-ND5, MYO7B, NAA15, NCOA6, NF1, NFIX, NFKBIZ, NOAZFP, NOTCH1, NPHP1, NR3C2, NUMB, NVL, PAM, PARVA, PDE3B, PDIK1L, PDP1, PGM2L1, PIAS1, PIH1D1, PIK3C2A, PLA2G12B, PLAU, PLEKHG4, PLEKHG5, PLK3, PLOD1, POLR2E, POLR2K, POMZP3, PPP1R12C, PREP, PRKAG1, PROC, PRRC2B, PRRC2C, QRICH1, RAB11FIP1, RAD54L, RAE1, RC3H1, RNF216, RNF43, RPS6, RRS1, RTEL1, RUMY1, SHROOM3, SLC43A1, SMARCA4, SMARCA5, SMARCD2, SMIM24, SMURF1, SNRNP200, SPG11, SPTLC2, STAM2, STAU2, STK11IP, SYNE2, TADA1, TANC2, TCF19, THBS2, TMEM255B, TMEM39B, TMUB2, TNFAIP2, TP53, TPD52L2, TRAF7, TRPC4AP, TTC39A, UBE2S, UNC13D, UNC93B1, USP38, USPL1, UTP4, VAMP3, VPS35L, WDR91, WLS, WNK4, ZC3H18, ZC3HAV1, ZC4H2, ZFHX3, ZFP28, ZNF326, ZNF417, ZNF532, ZNF628, ZNF7
Column: 13073_2019_697_MOESM2_ESM.xlsx-Sheet2-Symbol

Genes (61): ACTR10, ADAMTS12, AKAP13, AKAP17A, AKAP8L, APC, ARC, ARFGAP2, ATXN2L, AXIN1, BRWD3, CALCOCO2, CEP128, COL1A2, CRYBG1, DDX39A, ESRP2, ETS1, FGF12, G3BP1, GALNT3, GMIP, GOLGA4, HK2, HRH1, IL17RA, KDM3A, KRAS, KRI1, ME3, MKLN1, MYO7B, NFIX, NOTCH1, NUMB, PAM, PARVA, PDE3B, PDP1, PGM2L1, PLOD1, POLR2E, PRKAG1, QRICH1, RAE1, RTEL1, SMARCD2, SPTLC2, STAM2, STK11IP, TANC2, TMUB2, TP53, UNC13D, USP38, UTP4, WNK4, ZC3HAV1, ZFP28, ZNF417, ZNF7
Column: 13073_2019_697_MOESM2_ESM.xlsx-Sheet2-ENSG

Genes (6): ACTR10, G3BP1, PARVA, PDP1, QRICH1, RAE1
Column: 13073_2019_Article_697.nxml--Genes
Caption: TIL- and PBL-derived T cell cultures (Fig. 2a; Additional files 5 and 6: Figure S**1**)  Patient’s neo-epitopes to which T cell reactivity was detectedPARVAG3BP1ACTR10RAE1PDP1–QRICH1

Paper: PMC6938004
